Source: Rummagene, which extracts columns of genes from supplementary tables. Genes are given as human symbols even where the study used another organism, and not in the table's order.

Genes (8): EDIL3, EEIG2, EPG5, KIF5A, KLHDC9, NINJ1, NPRL3, SLC25A46
Column: main.nxml-Table_2-Gene

Genes (695): AATF, ABAT, ABCA2, ABCA5, ABCA9, ABHD12, ABHD17B, ABHD3, ABI3BP, ACAA2, ACER3, ACSBG1, ACSL3, ACSL6, ACSS2, ACTR10, ADAMTSL3, ADAP2, ADGRG1, ADGRL3, ADGRV1, ADHFE1, ADSS1, AFF1, AFMID, AGBL3, AGTPBP1, AHCTF1, AHI1, AHNAK2, AIDA, AIFM2, AK6, AKAP9, AKT1S1, ALG12, ALG6, ALG9, ALMS1, ANKAR, ANO10, ANO3, AP1G2, AP3B1, AP3B2, AP4B1, AP5M1, APOD, APOL6, AQP1, AQR, ARAP1, ARFGAP3, ARHGAP10, ARHGAP18, ARHGAP26, ARHGEF12, ARMC10, ARPP19, ARRB1, ARV1, ASAP1, ASB13, ASH1L, ASPH, ATG4C, ATM, ATP13A4, ATP2B2, ATP5PD, ATP8B4, AVL9, AXL, B3GALNT2, B3GLCT, BAZ2B, BBS5, BCO2, BLTP1, BLTP2, BLZF1, BMP1, BOK, BRD7, C1S, C8orf34, CABIN1, CACNG7, CALCRL, CAMK2D, CAPG, CAPN1, CAPN7, CAPS2, CARMIL1, CARMIL3, CASQ1, CCDC124, CCDC3, CCDC47, CCDC88A, CCN1, CCPG1, CCT8, CD109, CD46, CDC14B, CDC73, CDK17, CEMIP2, CEP126, CEP15, CEP290, CEP89, CERK, CERS4, CFAP52, CHD1L, CIRBP, CIRSR, CIZ1, CLIP2, CLMN, CLOCK, CNOT1, CNTN2, CNTRL, COA6, COL19A1, COL6A3, COL9A1, COMMD10, COQ4, COQ8A, CPAMD8, CPEB4, CPED1, CPLANE1, CPQ, CPSF2, CPT1A, CRB2, CRTC1, CSF3R, CSGALNACT1, CTDSP1, CTNNA3, CTNND2, CTSO, CWF19L2, CYRIA, DCTN6, DDX55, DENND3, DENND4A, DGAT2, DGLUCY, DIXDC1, DLC1, DMBT1, DMPK, DNAAF11, DNAJB2, DNM3, DOCK8, DOCK9, DPP10, DPP4, DPY19L4, DPYD, DRC11, DRC8, DST, DTNB, DTX1, DXO, DYM, DYNC1I2, DYNC2H1, DYNLL1, DYSF, DZIP1, EARS2, EDIL3, EEA1, EEIG2, EFCAB6, EFHC1, EFNA3, EIF2D, EIF3G, ELP1, ELP3, EMC8, EML4, EMP2, ENG, ENPP2, ENTREP3, EPB41L3, EPG5, EPHA10, ERMP1, ESYT2, ESYT3, EVC, EXOC2, FAM114A1, FARS2, FASN, FAT3, FBXL17, FBXL3, FBXO10, FBXO7, FBXW5, FDFT1, FEZ2, FHIP2B, FLNC, FMNL2, FSIP1, FUT9, GAB2, GAK, GAP43, GBP2, GHDC, GLO1, GLRB, GOLGA4, GPATCH11, GPATCH2, GPNMB, GPR137B, GRIA2, GRK3, GSAP, GTF3A, GUF1, GULP1, HACL2, HAPLN2, HBB, HCN1, HDAC1, HDAC4, HEATR5A, HEATR6, HECW2, HHAT, HHATL, HK1, HPS4, HPSE2, ID2, IFT74, IKBKB, IL17RB, ILF3, IMPA1, IMPA2, INCENP, INPP1, INTU, IPO13, IPO8, IQCE, IRAK3, IRF9, IST1, ITPR2, JAK1, JAKMIP3, JMJD7-PLA2G4B, KDM4B, KIAA0319, KIAA1614, KIF13B, KIF5A, KIF6, KLHDC9, KLHL24, KLHL42, KLHL5, KRABD3, KRABD5, KYAT3, L3MBTL2, LAMA2, LAMB1, LAMC3, LARP1, LARS1, LCORL, LHPP, LIMK1, LIPA, LMNTD1, LPP, LRFN5, LRIG2, LRRC8B, LRRK2, LRRN3, LUZP2, LYN, MADD, MAGI2, MAP1A, MAP3K2, MAP3K8, MAP4K5, MAPK8IP3, MARK3, MBTPS1, MCHR2, MCM3AP, MCTP1, MDM2, MDN1, MED13L, MED16, MED6, MEGF11, MFSD11, MGAT5, MGLL, MIB1, MIER3, MIGA1, MIPOL1, MLEC, MLYCD, MMP15, MMP17, MPDZ, MPHOSPH8, MPZL1, MRO, MROH7, MRPS23, MS4A7, MSC, MSH3, MTCL1, MTRR, MTSS1, MTX2, MTX3, MVB12B, MYLK, MYO15B, MYO18A, N4BP2, NAGA, NALCN, NBAS, NBEA, NCALD, NCAPD2, NCKAP5, NDUFA10, NDUFA12, NDUFS1, NEB, NEK11, NEK3, NEK4, NELFCD, NET1, NFAT5, NFE2L2, NFS1, NHLRC2, NINJ1, NLK, NMRK1, NPHP3, NPHP4, NPRL3, NSRP1, NT5C2, NTNG1, NUP58, NUP85, NUP88, ODF2L, OSBPL2, OSBPL9, P2RX7, P2RY12, PAK1IP1, PALD1, PAMR1, PARP4, PARVG, PC, PCCA, PCCB, PCDH15, PCDHGA1, PCDHGA10, PCDHGA11, PCDHGA12, PCDHGA2, PCDHGA3, PCDHGA4, PCDHGA5, PCDHGA6, PCDHGA7, PCDHGA8, PCDHGA9, PCDHGB1, PCDHGB2, PCDHGB3, PCDHGB4, PCDHGB5, PCDHGB6, PCDHGB7, PCDHGC3, PCDHGC4, PCDHGC5, PCM1, PCNT, PCSK7, PDCD4, PDE1A, PDGFRL, PDLIM4, PDZD2, PEX6, PFKP, PGM2L1, PHACTR4, PHKB, PHLPP1, PHRF1, PHYH, PIAS2, PIGT, PIK3C3, PIK3R3, PILRA, PINK1, PIP5K1C, PKD1, PLA2R1, PLCB4, PLD2, PLEKHA4, PLOD2, PLPP1, POLN, POLR3C, PPM1H, PPP1R13B, PRDM5, PREX1, PRKAR1A, PRMT3, PRMT9, PRRC2C, PRUNE2, PSAP, PSMC1, PSRC1, PTP4A3, PTPDC1, PTPN13, PTPRF, PTPRG, PTPRJ, PTPRZ1, PYCR2, PYGB, RAB11FIP3, RAB36, RAD54L2, RAPGEF4, RBFA, RBM23, RBMS2, RCN2, RETSAT, REXO4, RFC1, RFTN2, RHOJ, RIC1, RIMS1, RMC1, RMP64, RNF10, RNF123, RNF214, ROBO1, ROBO3, RPF1, RPL13A, RPS6KC1, RRP9, RTCB, RTKN, RTN3, RXFP1, S100A6, SAMM50, SAR1B, SARNP, SCAF11, SCCPDH, SCFD1, SCFD2, SCIN, SCLT1, SCN3B, SCYL2, SDCBP2, SEC63, SELENOK, SEMA3B, SEMA4C, SERBP1, SERPINI1, SETD5, SFXN5, SH3BP5, SH3GL3, SH3PXD2A, SHD, SHOC2, SHPRH, SIAE, SIPA1, SIPA1L3, SIRT5, SKIC3, SLC18B1, SLC22A5, SLC25A16, SLC25A46, SLC35D1, SLC35D2, SLC35F5, SLC37A1, SLC38A6, SLC39A11, SLC39A12, SLC46A3, SLC4A10, SLC4A7, SLC6A1, SLC9A9, SLX4, SMAP1, SMARCA5, SMC6, SMPD1, SNAP91, SNAPC1, SNX22, SOX5, SPATA6L, SPATA7, SPG21, SPIDR, SPIN1, SPPL2A, SPRING1, SRA1, SRP19, SSBP4, SSX2IP, ST6GALNAC2, STAM2, STON2, STRN, STXBP5L, SUPT20H, SURF2, SYT11, SYTL3, TAF10, TALDO1, TANC2, TAOK1, TAPT1, TBC1D2, TBC1D5, TBCCD1, TBCD, TBCK, TBK1, TEF, TEP1, TFIP11, TFPT, THADA, THAP4, THNSL2, THSD4, TIMM22, TIMM44, TMBIM1, TMEM106C, TMEM125, TMEM14B, TMEM168, TMEM260, TMEM59L, TMEM63C, TMX2, TNR, TNS1, TOM1L1, TOP1MT, TOP6BL, TOR1AIP1, TOR3A, TP53TG5, TPST1, TRAF1, TRAF3IP2, TRAK1, TRAP1, TRDMT1, TRIM37, TRMO, TRPM3, TRPM6, TSEN54, TSLIG3B, TSPAN13, TSTD2, TTC3, TTF1, TTN, TUBG2, TUBGCP3, TUBGCP6, TUT4, TXLNA, TXNDC16, TXNL1, TYROBP, UBE3C, UBR4, UBXN11, UBXN2B, UBXN6, URGCP, URI1, USP40, UTP4, UTRN, VPS13C, VPS35L, VPS41, VWA1, VWA8, WASHC3, WDR1, WDR17, WDR19, WDR35, WDR41, WDR49, WDR7, WDR70, WDR75, WDR77, WHRN, WRN, YIF1A, YIPF2, YJU2B, YME1L1, ZBTB40, ZCCHC2, ZCCHC4, ZFAND3, ZFP69, ZKSCAN5, ZNF124, ZNF18, ZNF3, ZNF493, ZNF692, ZNF770, ZNF776, ZNF84, ZNFX1, ZSCAN5A, ZYG11B
Column: mmc2.xlsx-Table_S1-Gene_id

Genes (691): AATF, ABAT, ABCA2, ABCA5, ABCA9, ABHD12, ABHD17B, ABHD3, ABI3BP, ACAA2, ACER3, ACSBG1, ACSL3, ACSL6, ACSS2, ACTR10, ADAMTSL3, ADAP2, ADGRG1, ADGRL3, ADGRV1, ADHFE1, ADSS1, AFF1, AFMID, AGBL3, AGTPBP1, AHCTF1, AHI1, AHNAK2, AIDA, AIFM2, AK6, AKAP9, AKT1S1, ALG12, ALG6, ALG9, ALMS1, ANKAR, ANO10, ANO3, AP1G2, AP3B1, AP3B2, AP4B1, AP5M1, APOD, APOL6, AQP1, AQR, ARAP1, ARFGAP3, ARHGAP10, ARHGAP18, ARHGAP26, ARHGEF12, ARMC10, ARPP19, ARRB1, ARV1, ASAP1, ASB13, ASH1L, ASPH, ATG4C, ATM, ATP13A4, ATP2B2, ATP5PD, ATP8B4, AVL9, AXL, B3GALNT2, B3GLCT, BAZ2B, BBS5, BCO2, BLTP1, BLTP2, BLZF1, BMP1, BOK, BRD7, C1S, CABIN1, CACNG7, CALCRL, CAMK2D, CAPG, CAPN1, CAPN7, CAPS2, CARMIL1, CARMIL3, CASQ1, CAST, CCDC124, CCDC3, CCDC47, CCDC88A, CCN1, CCPG1, CCT8, CD109, CD46, CDC14B, CDC73, CDK17, CEMIP2, CEP126, CEP290, CEP89, CERK, CERS4, CFAP52, CHD1L, CIRBP, CIZ1, CLIP2, CLMN, CLOCK, CNOT1, CNTN2, CNTRL, COA6, COL19A1, COL6A3, COL9A1, COMMD10, COQ4, COQ8A, CPAMD8, CPEB4, CPED1, CPLANE1, CPQ, CPSF2, CPT1A, CRB2, CRTC1, CSF3R, CSGALNACT1, CTDSP1, CTNNA3, CTNND2, CTSO, CWF19L2, CYRIA, DCTN6, DDX55, DENND3, DENND4A, DGAT2, DGLUCY, DIXDC1, DLC1, DMBT1, DMPK, DNAAF11, DNAJB2, DNM3, DOCK8, DOCK9, DPP10, DPP4, DPY19L4, DPYD, DRC11, DRC8, DST, DTNB, DTX1, DXO, DYM, DYNC1I2, DYNC2H1, DYNLL1, DYSF, DZIP1, EARS2, EDIL3, EEA1, EEIG2, EFCAB6, EFHC1, EFNA3, EIF2D, EIF3G, ELP1, ELP3, EMC8, EML4, EMP2, ENG, ENPP2, ENTREP3, EPB41L3, EPG5, EPHA10, ERMP1, ESYT2, ESYT3, EVC, EXOC2, FAM114A1, FARS2, FASN, FAT3, FBXL17, FBXL3, FBXO10, FBXO7, FBXW5, FDFT1, FEZ2, FHIP2B, FLNC, FMNL2, FSIP1, FUT9, GAB2, GAK, GAP43, GBP2, GHDC, GLO1, GLRB, GOLGA4, GPATCH11, GPATCH2, GPNMB, GPR137B, GRIA2, GRK3, GSAP, GTF3A, GUF1, GULP1, HACL2, HAPLN2, HBB, HCN1, HDAC1, HDAC4, HEATR5A, HEATR6, HECW2, HHAT, HHATL, HK1, HPS4, HPSE2, ID2, IFT74, IKBKB, IL17RB, ILF3, IMPA1, IMPA2, INCENP, INPP1, INTU, IPO13, IPO8, IQCE, IRAK3, IRF9, IST1, ITPR2, JAK1, JAKMIP3, JMJD7-PLA2G4B, KDM4B, KIAA0319, KIAA1614, KIF13B, KIF5A, KIF6, KLHDC9, KLHL24, KLHL42, KLHL5, KRABD3, KRABD5, KYAT3, L3MBTL2, LAMA2, LAMB1, LAMC3, LARP1, LARS1, LCORL, LHPP, LIMK1, LIPA, LMNTD1, LPP, LRFN5, LRIG2, LRRC8B, LRRK2, LRRN3, LUZP2, LYN, MADD, MAGI2, MAP1A, MAP3K2, MAP3K8, MAP4K5, MAPK8IP3, MARK3, MBTPS1, MCHR2, MCM3AP, MCTP1, MDM2, MDN1, MED13L, MED16, MED6, MEGF11, MFSD11, MGAT5, MGLL, MIB1, MIER3, MIGA1, MIPOL1, MLEC, MLYCD, MMP15, MMP17, MPDZ, MPHOSPH8, MPZL1, MRO, MROH7, MRPS23, MS4A7, MSC, MSH3, MTCL1, MTRR, MTSS1, MTX2, MTX3, MVB12B, MYLK, MYO15B, MYO18A, N4BP2, NAGA, NALCN, NBAS, NBEA, NCALD, NCAPD2, NCKAP5, NDUFA10, NDUFA12, NDUFS1, NEB, NEK11, NEK3, NEK4, NELFCD, NET1, NFAT5, NFE2L2, NFS1, NHLRC2, NINJ1, NLK, NMRK1, NPHP3, NPHP4, NPRL3, NSRP1, NT5C2, NTNG1, NUP58, NUP85, NUP88, ODF2L, OSBPL2, OSBPL9, P2RX7, P2RY12, PAK1IP1, PALD1, PAMR1, PARP4, PARVG, PC, PCCA, PCCB, PCDH15, PCDHGA1, PCDHGA10, PCDHGA11, PCDHGA12, PCDHGA2, PCDHGA3, PCDHGA4, PCDHGA5, PCDHGA6, PCDHGA7, PCDHGA8, PCDHGA9, PCDHGB1, PCDHGB2, PCDHGB3, PCDHGB4, PCDHGB5, PCDHGB6, PCDHGB7, PCDHGC3, PCDHGC4, PCDHGC5, PCM1, PCNT, PCSK7, PDCD4, PDE1A, PDGFRL, PDLIM4, PDZD2, PEX6, PFKP, PGM2L1, PHACTR4, PHKB, PHLPP1, PHRF1, PHYH, PIAS2, PIGT, PIK3C3, PIK3R3, PILRA, PINK1, PIP5K1C, PKD1, PLA2R1, PLCB4, PLD2, PLEKHA4, PLOD2, PLPP1, POLN, POLR3C, PPM1H, PPP1R13B, PRDM5, PREX1, PRKAR1A, PRMT3, PRMT9, PRRC2C, PRUNE2, PSAP, PSMC1, PSRC1, PTP4A3, PTPDC1, PTPN13, PTPRF, PTPRG, PTPRJ, PTPRZ1, PYCR2, PYGB, RAB11FIP3, RAB36, RAD54L2, RAPGEF4, RBFA, RBM23, RBMS2, RCN2, RETSAT, REXO4, RFC1, RFTN2, RHOJ, RIC1, RIMS1, RMC1, RMP64, RNF10, RNF123, RNF214, ROBO1, ROBO3, RPF1, RPL13A, RPS6KC1, RRP9, RTCB, RTKN, RTN3, RXFP1, S100A6, SAMM50, SAR1B, SARNP, SCAF11, SCCPDH, SCFD1, SCFD2, SCIN, SCLT1, SCN3B, SCYL2, SDCBP2, SEC63, SELENOK, SEMA3B, SEMA4C, SERBP1, SERPINI1, SETD5, SFXN5, SH3BP5, SH3GL3, SH3PXD2A, SHD, SHOC2, SHPRH, SIAE, SIPA1, SIPA1L3, SIRT5, SKIC3, SLC18B1, SLC22A5, SLC25A16, SLC25A46, SLC35D1, SLC35D2, SLC35F5, SLC37A1, SLC38A6, SLC39A11, SLC39A12, SLC46A3, SLC4A10, SLC4A7, SLC6A1, SLC9A9, SLX4, SMAP1, SMARCA5, SMC6, SMPD1, SNAP91, SNAPC1, SNX22, SOX5, SPATA6L, SPATA7, SPG21, SPIDR, SPIN1, SPPL2A, SRA1, SRP19, SSBP4, SSX2IP, ST6GALNAC2, STAM2, STON2, STRN, STXBP5L, SUPT20H, SURF2, SYT11, SYTL3, TAF10, TALDO1, TANC2, TAOK1, TAPT1, TBC1D2, TBC1D5, TBCCD1, TBCD, TBCK, TBK1, TEF, TEP1, TFIP11, TFPT, THADA, THAP4, THNSL2, THSD4, TIMM22, TIMM44, TMBIM1, TMEM106C, TMEM125, TMEM14B, TMEM168, TMEM260, TMEM59L, TMEM63C, TMX2, TNR, TNS1, TOM1L1, TOP1MT, TOR1AIP1, TOR3A, TP53TG5, TPST1, TRAF1, TRAF3IP2, TRAK1, TRAP1, TRDMT1, TRIM37, TRMO, TRPM3, TRPM6, TSEN54, TSLIG3B, TSPAN13, TSTD2, TTC3, TTF1, TTN, TUBG2, TUBGCP3, TUBGCP6, TUT4, TXLNA, TXNDC16, TXNL1, TYROBP, UBE3C, UBR4, UBXN11, UBXN2B, UBXN6, URGCP, URI1, USP40, UTP4, UTRN, VPS13C, VPS35L, VPS41, VWA1, VWA8, WASHC3, WDR1, WDR17, WDR19, WDR35, WDR41, WDR49, WDR7, WDR70, WDR75, WDR77, WHRN, WRN, YIF1A, YIPF2, YJU2B, YME1L1, ZBTB40, ZCCHC2, ZCCHC4, ZFAND3, ZFP69, ZKSCAN5, ZNF124, ZNF18, ZNF3, ZNF493, ZNF692, ZNF770, ZNF776, ZNF84, ZNFX1, ZSCAN5A, ZYG11B
Column: mmc2.xlsx-Table_S1-Gene

Genes (365): ABAT, ABCA5, ABCA9, ABHD12, ABHD3, ABI3BP, ACAA2, ACSS2, ADAMTSL3, ADAP2, ADGRL3, ADGRV1, AHCTF1, AHI1, AK6, ALG9, ALMS1, AP1G2, AP3B2, AP4B1, AP5M1, APOL6, AQP1, ARAP1, ARHGAP18, ARHGAP26, ARPP19, ASB13, ASH1L, ASPH, ATG4C, ATP13A4, ATP2B2, ATP5PD, ATP8B4, AVL9, B3GALNT2, BBS5, BLTP1, BRD7, C1S, C8orf34, CALCRL, CAPS2, CD109, CD46, CEP15, CEP290, CEP89, CERS4, CFAP52, CIRBP, COA6, COL19A1, COL9A1, COMMD10, COQ4, CPAMD8, CPED1, CRB2, CTDSP1, CTNNA3, CTSO, CWF19L2, CYRIA, DDX55, DENND4A, DGLUCY, DNAAF11, DNM3, DPP10, DPP4, DRC11, DRC8, DST, DTNB, DXO, DYM, DYNLL1, DYSF, EDIL3, EEIG2, EFCAB6, EFNA3, EIF2D, ELP3, EMC8, ENPP2, EPG5, EPHA10, ERMP1, ESYT3, EVC, EXOC2, FASN, FBXL17, FBXL3, FDFT1, FEZ2, FHIP2B, FLNC, FSIP1, FUT9, GAB2, GBP2, GHDC, GLRB, GPNMB, GPR137B, GSAP, GUF1, GULP1, HACL2, HAPLN2, HBB, HCN1, HEATR6, HPS4, HPSE2, ID2, IFT74, IKBKB, IL17RB, IMPA1, INCENP, IPO13, IQCE, IST1, KDM4B, KIF5A, KIF6, KLHDC9, KLHL5, KRABD5, KYAT3, LAMA2, LAMB1, LAMC3, LARP1, LARS1, LHPP, LIPA, LMNTD1, LRFN5, LRIG2, LRRC8B, LRRK2, LRRN3, LUZP2, MAP1A, MARK3, MBTPS1, MDM2, MDN1, MED16, MED6, MEGF11, MGAT5, MGLL, MIB1, MLYCD, MMP15, MMP17, MPDZ, MPZL1, MRO, MROH7, MSC, MTCL1, MTX3, MVB12B, MYLK, MYO15B, N4BP2, NAGA, NBAS, NCALD, NDUFA10, NEB, NEK11, NEK3, NEK4, NELFCD, NET1, NFAT5, NFS1, NINJ1, NPHP3, NPRL3, NTNG1, OSBPL2, P2RX7, P2RY12, PAK1IP1, PALD1, PAMR1, PARP4, PC, PCCA, PCCB, PCDH15, PCDHGA1, PCDHGA10, PCDHGA11, PCDHGA12, PCDHGA2, PCDHGA3, PCDHGA4, PCDHGA5, PCDHGA6, PCDHGA7, PCDHGA8, PCDHGA9, PCDHGB1, PCDHGB2, PCDHGB3, PCDHGB4, PCDHGB5, PCDHGB6, PCDHGB7, PCDHGC3, PCDHGC4, PCDHGC5, PCM1, PCSK7, PEX6, PFKP, PGM2L1, PHKB, PHLPP1, PHRF1, PHYH, PIAS2, PIGT, PIK3R3, PIP5K1C, PLD2, POLN, PPM1H, PRKAR1A, PRRC2C, PRUNE2, PSAP, PTPDC1, PTPN13, PTPRZ1, PYCR2, PYGB, RAPGEF4, RBM23, RETSAT, RFC1, RHOJ, RIC1, RIMS1, RMC1, RMP64, RNF123, RNF214, ROBO1, ROBO3, RPF1, RPL13A, RPS6KC1, RTCB, RTKN, SAMM50, SCLT1, SCN3B, SDCBP2, SEMA3B, SEMA4C, SETD5, SH3GL3, SH3PXD2A, SHD, SHOC2, SIPA1L3, SIRT5, SKIC3, SLC18B1, SLC22A5, SLC25A16, SLC25A46, SLC35D2, SLC46A3, SLC4A10, SLC4A7, SMPD1, SNAP91, SNAPC1, SNX22, SOX5, SPATA7, SPG21, SPIN1, SPRING1, SRP19, SSX2IP, STON2, STXBP5L, TAF10, TANC2, TBC1D5, TBK1, TEP1, THADA, THNSL2, TIMM22, TMBIM1, TMEM106C, TMEM125, TMEM14B, TMEM168, TMEM59L, TMEM63C, TOP6BL, TOR3A, TRAF1, TRAF3IP2, TRAK1, TRDMT1, TRIM37, TRMO, TRPM3, TRPM6, TSEN54, TSPAN13, TSTD2, TTC3, TTF1, TUBG2, TUBGCP6, TUT4, TXLNA, UBR4, UBXN2B, USP40, UTRN, VPS35L, VPS41, VWA8, WASHC3, WDR1, WDR19, WDR35, WDR41, WDR49, WDR70, WDR75, WHRN, WRN, YIPF2, YJU2B, YME1L1, ZBTB40, ZFP69, ZKSCAN5, ZNF124, ZNF692, ZNF770, ZNF776, ZNF84, ZNFX1, ZYG11B
Column: mmc4.xlsx-Table_S3-Gene_id

Genes (156): ABAT, ABHD12, ACSS2, ADAP2, ADGRV1, AHI1, AP1G2, AP3B2, AQP1, ARAP1, ARHGAP18, ARHGAP26, ARPP19, ATG4C, ATP13A4, ATP2B2, ATP8B4, BBS5, CALCRL, CAPS2, CD109, CEP89, CERS4, CFAP52, COA6, COL9A1, CPAMD8, DDX55, DENND4A, DNM3, DPP10, DRC11, DRC8, DST, DXO, DYNLL1, EDIL3, EEIG2, EFCAB6, EPG5, ERMP1, ESYT3, FDFT1, FEZ2, FLNC, FSIP1, FUT9, GAB2, GHDC, GLRB, GPNMB, GUF1, HBB, HPS4, IFT74, IPO13, IST1, KDM4B, KIF5A, KIF6, KLHDC9, KLHL5, KYAT3, LAMA2, LAMC3, LIPA, LRFN5, LRIG2, LRRK2, LUZP2, MARK3, MGLL, MIB1, MPZL1, MRO, MTCL1, MYLK, MYO15B, NAGA, NCALD, NDUFA10, NEB, NEK11, NEK3, NELFCD, NFAT5, NFS1, NINJ1, NPHP3, NPRL3, PAK1IP1, PALD1, PAMR1, PARP4, PC, PCCA, PCM1, PCSK7, PFKP, PGM2L1, PHYH, PIGT, PIP5K1C, POLN, PPM1H, PRUNE2, PSAP, PYGB, RAPGEF4, RBM23, RHOJ, RIMS1, RMP64, RNF123, RNF214, ROBO1, ROBO3, RPF1, RPL13A, RPS6KC1, SCN3B, SEMA3B, SH3PXD2A, SHOC2, SIPA1L3, SIRT5, SLC22A5, SLC25A16, SLC25A46, SLC35D2, SLC46A3, SLC4A10, SLC4A7, SNAPC1, SPG21, SPIN1, TEP1, TIMM22, TMBIM1, TMEM106C, TMEM125, TMEM63C, TRAK1, TRIM37, TRMO, TSEN54, TTC3, TUBG2, WDR41, WDR49, YIPF2, YJU2B, ZBTB40, ZNF124, ZNF692, ZNF776
Column: mmc5.xlsx-ST4A-Gene

Genes (24): AARS1, ADGRL1, ATG4B, CEP290, CNGA3, DLGAP1, HDGFL2, IGSF21, KALRN, KIAA0753, MAST1, MGAT1, PRELID3A, RALGAPA2, RALYL, SEMA6D, SETD5, SFI1, SLC5A7, SYNE1, TMEM175, TRRAP, USP36, WASL
Column: mmc7.xlsx-ST6A-Gene_id

Genes (25): AARS1, ADGRL1, ATG4B, CEP290, CNGA3, DLGAP1, HDGFL2, IGSF21, KALRN, KIAA0753, MAST1, MGAT1, NPEPL1, PRELID3A, RALGAPA2, RALYL, SEMA6D, SETD5, SFI1, SLC5A7, SYNE1, TMEM175, TRRAP, USP36, WASL
Column: mmc7.xlsx-ST6A-Gene

Paper: PMC12570325
